Paper: PMC4558129
Gene lists read by software from the paper's tables and supplementary files (Rummagene). Names were converted to human gene symbols, whatever the organism studied; row order is not kept.

Column: oncotarget-06-14970-s002.xlsx-Differentially_expressed_genes-Upregulated_genes
Caption: or downregulated in both shCREB2 and shCREB3 versus shControl transduced cells (P < 0.05, **Supplementary Table 6**)
Genes (389): CRK, MLYCD, JUND, IFT122, MORC4, STX4, KRTAP12-1, BATF, PPP1R15A, DDRGK1, SEC61A2, SERPINH1, TMEM184B, DYNLRB1, ATG4D, KDELR1, SELENOI, CCDC92, FAM53B, FAM53C, ZNF212, UBA3, ZFPM1, UBALD2, IL7R, DAZAP2, DCTN2, SLC8A3, UFSP2, ZNF446, TMEM129, SYT2, LSAMP, RARS2, TTC13, ZP1, PEX13, POLR1D, GTPBP6, DGUOK, CREB3L2, AMMECR1L, MSRB1, PIGT, MGAT1, PLXNB1, PACRGL, TMCO4, CACNB3, GLB1, NUDT16L1, FBXO33, RNF32, MACROD1, TRIOBP, TRAPPC1, KLF13, RNF11, TMX4, ZNF347, NCALD, CCDC150, ANK3, GINM1, AP3S1, EIF3K, SLC39A9, DEDD2, NME7, ZNF775, VPS52, TESMIN, CREB3L3, NSMAF, PIK3R2, NACC2, PDHX, TRAPPC2, PLCB1, SLFN13, ATXN7L3, RALY, AMPH, DKK3, RABGAP1, GMDS, ZBTB3, BICRA, DDOST, TIGD5, MON1B, H2AX, DRAP1, LNX2, C6orf47, RPUSD1, SNX16, CNTNAP1, PRM3, COMMD6, CD200R1, UIMC1, GLYCTK, NECTIN1, ZNF444, NR1H2, PPP1R3F, RNF187, CCDC17, DCAF15, ARRDC4, FAM149A, ADAT3, CCDC144A, NACC1, TIMM17B, ATOX1, FNBP1L, DYNLT1, H3-3A, BBOX1, MED25, GID8, TRIM37, ZNF566, PIP4P1, GPR180, LAPTM4A, PGGHG, SPNS1, GNPAT, EGLN2, TM2D3, GNAI2, G6PC3, PIN1, GPR37L1, AAGAB, CNN2, MPC2, URI1, SLC37A1, CCDC106, MANBA, ATG2A, TRAPPC5, TMEM8B, KTI12, AGPAT1, RAB5C, NCEH1, CAPN1, PARD6A, PPDPF, ABCA2, PCP4L1, MUC21, C6orf62, ARF4, TAPBP, DMAC2L, VPS37B, CREBBP, PRMT8, MBD6, TM9SF1, CPTP, ERAL1, ATG16L1, PRRC2A, GTF2IRD2B, PCED1A, GSK3B, CTDNEP1, URGCP, MICB, AKIRIN1, NELFA, CALCB, CMBL, MORF4L1, UBE2D3, ADARB1, DDIT4L, TRIM8, LIN7B, LIAT1, TMEM88, NPC2, MSX1, ST6GALNAC6, PHF20, MLST8, GPR146, SH3TC1, RPS6KA4, TPST2, TMEM178A, ZNF189, GTF2H1, DPP10, ZNF669, TMUB1, ATP6V0C, CORO1C, CHMP2A, SENP5, APOL4, SERPING1, GSK3A, DGCR2, CELSR2, ARPC1A, ATP5F1E, FRAT2, IFT70A, NADK, ODAPH, UBAC1, RHPN1, CBX6, TRAPPC10, FOXN3, PYROXD2, DDX59, RAB40C, IRF2BP1, DUX3, MCF2, NICN1, SERF2, DIP2B, SIAH1, AK2, COPE, RAI1, CCNL1, UBP1, PRKAA1, RNF4, PIM2, PTPRA, TLNRD1, ITPR2, NSA2, PFDN5, SVBP, STX8, ZSCAN2, GATD1, WFS1, SWI5, NKG7, MAGED4B, MTF1, ENKD1, SSBP2, MED16, DNAJC14, SPHK2, KATNAL1, MMD, SFMBT1, KATNBL1, HSD17B10, SLC30A7, BAD, ZNF671, MTCP1, TMEM79, TCEA2, SLC7A4, TMEM170A, FAM47E, ZNF467, ALKAL1, PLD3, LRRC73, DNAJB1, ICOS, VPS26A, EIF4EBP2, ADPRS, GRK6, RAC1, LRIG3, WDR97, KDM6B, STAU1, TUBG2, SLC35F5, UBQLN3, NKIRAS1, CBY1, OR2T27, ZCCHC3, FAM3A, SAMD4A, GNAI1, RAB11A, EMC10, PANK1, BNIP2, PXYLP1, GORASP2, HDAC8, CLDN12, RNF10, EDN3, RBM42, WNK1, HRAS, SETDB1, ZNF282, TMED4, GFOD2, GPR34, TRAPPC9, HS6ST3, TSPYL4, RBSN, SAT2, CHMP1A, MAP1S, ACTR1A, CRADD, ZNF395, RSPH1, BCL2L12, EVI5L, RSPRY1, MAML1, STIM1, DOLK, SUMF1, RBM4, PHF1, RBM23, ARL4D, TXNRD2, GUCD1, ATOSB, REEP6, SETBP1, ARHGAP1, ISM2, ETFB, SIX2, COL8A1, TTC32, HDLBP, TMEM245, SEC16A, KLHDC3, RAP2C, LRRN4CL, ECHDC2, UBAC2, REV1, ARSI, KRT23, SS18, SPN, ZXDA, RRBP1, METTL25B, PCNX1, MIER1, PLOD2, GLMN, FLYWCH1, BLOC1S4, STIMATE, RPL31, VPS26C, SNRNP27, ZFYVE16, CLPTM1, ZNF414, ARHGEF18, TOB1, KIF2B, ZNF324, MBOAT7, BUD31, KCTD18, PNPLA6, DTYMK, CD2AP

Column: oncotarget-06-14970-s002.xlsx-Differentially_expressed_genes-Downregulated_genes
Caption: or downregulated in both shCREB2 and shCREB3 versus shControl transduced cells (P < 0.05, **Supplementary Table 6**)
Genes (355): HINT3, KCTD14, ZCCHC9, UBXN4, CCDC32, RNF34, PRAMEF14, BIRC2, PDK3, PLD6, GCLC, CCDC117, MSRA, SLC26A8, PITPNC1, HNRNPUL1, MRPS27, TMEM176B, SIRAL1, DCAF12, CHM, LXN, RRP1B, ZBTB24, FPR2, CIAO1, PIMREG, AKR1B1, UBE2V1, MRFAP1, SREBF1, RBMS1, UBE2V2, GPATCH1, IFT25, PSMD5, PPP6R3, ZDHHC17, CAND1, CCL27, OR5D14, SIRT2, MCM10, DNLZ, DTWD1, CMTM8, SLC38A2, SHMT2, DENND2D, POGK, PALD1, DACT3, HMBS, LRP8, TTC4, THUMPD1, AARS2, PEDS1-UBE2V1, RPLP2, RBM15, TBCE, MAPKAP1, MFF, NUP42, UQCRB, TEAD2, DARS1, TAS2R40, HSPA9, ATP6V1A, CCT4, GCH1, CHN2, USP38, RDH11, DDX55, PDXK, GNB1, KBTBD2, RAB18, POC1B, JMJD8, GABRR1, CCT5, OSBP, BLOC1S5, CHUK, SPINT4, PPP1R1C, FUT7, NOS3, MAP3K9, SAXO5, RO60, RPUSD4, NOB1, RNF138, ALDH1L1, KHDC3L, CKAP4, SHISAL2B, TMX3, SLC35G6, NACAD, SAP130, OPN1MW2, SMARCAD1, MAGOHB, ZNF445, ANKRD46, RFC3, BTN3A3, PRPF40A, C9orf72, MAP6D1, VCF1, REEP5, ELOVL5, STAT6, ARG2, RADX, PHF3, XPO5, RPA1, RPE, LYVE1, STX2, EPHA5, INTS14, ETF1, SLC3A2, GOLT1B, DCAF4L1, CDC73, MLKL, FBXO4, PDE4DIP, DLAT, QTRT2, RECK, CD2BP2, MIA2, NUDT11, CAMK1D, SPRED1, ING3, TFDP1, POLA1, PLS1, SLC35B3, KBTBD8, KPNA1, CNOT9, WDR75, KLF12, GPAM, OAF, NUP160, RPL29, FAM86B1, EDC3, KLHL34, NPHP4, ASAP1, CEP85, RSBN1L, PFDN4, RAB21, NIP7, CPXM1, WBP2, SLC39A10, CIAPIN1, APTX, ANXA2, ZFAND6, CSNK1E, SLC25A5, CSNK1A1, TGDS, NSRP1, KPNB1, HOXA3, LGTN, OR3A1, CBR4, ABCC4, PTPN12, STIL, ALAD, TRIM51, TAF1B, SMARCC1, TNPO1, NSUN2, PTER, GPRASP1, TRPM8, AZI2, AOX1, TMEM64, VCF2, GIT2, LHFPL7, VWCE, ANKFY1, SP7, CPO, DERL1, GFM2, TUSC1, HMGA1, PRPS1, WDR36, WDR76, MRGPRE, C8orf33, MTMR6, ALDOC, H2BC1, TAS2R19, DCTN5, NIFK, FAM111A, LRWD1, OSGEPL1, SCN2A, HEBP1, ADH5, CSH1, SEC24B, ASH2L, POP4, CAPNS1, PRKDC, PSAT1, DNAJC19, LILRB4, KIF1B, SCCPDH, PEA15, SMYD2, GPT2, MTHFD1L, GTF2B, DCAF13, MTO1, KIFAP3, LRRC4C, DESI1, ZW10, PHGDH, LRRC58, CCNE1, IFIT1, SNAPC3, C18orf54, FDPS, IVNS1ABP, ZNF473, NAMPT, BCKDHB, PIP4K2A, PDCD6IP, PRSS53, POLR3B, PITPNB, EID1, SNAP23, OTUD6B, EZR, C11orf58, TPK1, PABIR1, MYH15, KAT2B, COQ5, ACACA, GSKIP, SYNCRIP, TRIM33, SLC10A2, PFN1, ZNF813, FAM120AOS, STX6, ABITRAM, MTRR, GFM1, DSC1, RAB9A, CLCN3, TCEAL3, ABCA8, WDR38, PKM, CRNKL1, PAFAH1B1, CD163, COX20, CLGN, NPDC1, ANKRD13C, GPI, CYSTM1, MYO1B, FUBP3, IDH3A, MBP, PPIA, TAF12, RAE1, DRC11, TGOLN2, SLC4A7, RAB8B, ZNF132, WRN, CKAP2, MYOF, FKBP5, PSMA4, STAMBP, CSNK1G1, MAPK1, SREK1, SMIM15, HADH, IL17D, FRMD8, TMEM126A, IPO5, NCBP2, SLC45A3, BEST1, LSM12, SNX5, RGS13, NCR3LG1, KAT8, UFD1, RAP2A, GNE, KDSR, CTH, ELMO1, MFSD8, PMEL, PKIA, SCEL, NPM3, C19orf12, CFL1, CENPP, SLC7A5
